Gene lists read by software from the paper's tables and supplementary files (Rummagene). Names were converted to human gene symbols, whatever the organism studied; row order is not kept.

Genes (1545): SNW1, IGFN1, UBAP1, TSNAX, TANK, WNT11, IQUB, LRRN1, DLG1, ADH5, THAP7, ATG4C, KIF1B, GSAP, CORIN, ABI3, RGS4, TRRAP, RTL9, LCTL, PIGG, RFX7, PPP4C, APLN, HBP1, MTMR8, SYN3, SULT1A1, WIPF3, TIGD7, TTC29, KLF8, PKP1, BMP6, HEY1, BRAF, ECI2, RAB28, ITLN1, DOCK5, EHBP1, PGK1, NFIA, GSPT2, LSG1, ZP4, PDE4D, FAT4, ZNRF2, DRC10, CAAP1, RYR2, HSPB3, OR2T6, LYZL1, AFG1L, CSF2, BEX2, BTBD9, MTHFS, GDF1, CNOT2, NOS1AP, BICC1, FRMD8, OLA1, OTOF, HACD4, UTP25, CNTN1, EPHA6, BEND4, SIX1, HADHB, HELZ, ABCA6, MEOX2, VEGFC, IFT27, ISM2, NRG1, BIRC2, PPP1R12B, PBX1, NEK10, MEST, MEMO1, AQP8, G6PC2, GNAI3, OR2M2, WDR74, JCAD, ATG7, GPD2, ADCY2, PTMS, OR5M9, YRDC, IL15, MBD2, HSD17B10, BNIP2, ASH1L, VAC14, FOXG1, TRIM5, MEX3C, NSD2, DRD1, SATB1, GMNC, PLPP3, ADCK2, MDM2, EFHB, GRIK1, TTLL7, EEPD1, PRTG, DTHD1, ZNF41, BIN3, TCP11, CERS1, GNL3L, FOXQ1, NAV3, WDFY2, UTP20, SGCD, SOX11, FAT1, TSKU, PHF8, PSD3, BTF3, VPS8, SCEL, ABCC12, FSTL5, UBR3, WDR64, FOXP2, TNNI2, SIVA1, NUDC, SCYL2, LIX1L, PREP, SOX9, HUS1, CBR3, CORO7, UPK3A, ASF1B, ID4, KCNV2, EPOR, TECRL, GDNF, RIC8A, IL2RG, AMPH, GRIP1, LRRK1, CREB5, CRKL, HDAC3, PTPA, EIF3F, REG3G, CASC3, NTRK2, EDNRB, NECTIN3, NHEJ1, RPF1, SNX7, HAUS7, ZMYM3, DPP6, MARF1, SLC24A4, MCUR1, NSF, SENP7, CXCR3, OR4K5, EPHA3, AKT1, EPHA4, PJA1, MICU2, CLPB, TADA2A, NUF2, HSFY1, FGF10, FEZF1, FRG1, RBM28, ST6GAL1, NLRC4, SCYL3, DDX49, KCND2, GALC, EYA1, CLIP1, TDRD3, IWS1, STAM2, POLR1F, NFIX, FREM3, SNX5, DRC9, FOXF2, MTF2, FOXJ1, OR4S1, IL2, FBXW4, OR6C2, SKOR2, LCP2, PLOD2, CRBN, DMXL1, LYPD8, GCNA, OXSM, DAPL1, RFTN1, SLC61A1, PSMD6, CAVIN2, SPP2, BHMT2, CNTD1, CYYR1, IL6, NPTN, MUC5B, FGD1, MED1, SGO1, TLR10, SCN8A, POSTN, ARL4D, RP2, CAPS2, GFRA2, SET, ST7, TRAT1, COL4A3, SPG21, ATF7IP2, ORC5, TRAF4, ZMAT4, MAFA, RAB3D, DACH2, XYLT2, DOCK7, LPIN3, CCR7, OR4F3, LRRN2, INTS7, ACADM, LDLRAD3, DOC2B, RIBC1, EXOC3, FKTN, STX5, SCLT1, NCOR2, RGS7, LY9, RAB3C, SUDS3, GDPD3, SLC30A9, IL5RA, ATG3, MYO7B, CSTF2, ELF4, RBBP6, ETNK1, KCND3, MAFG, PARVA, EPB42, SRP14, S1PR1, ARMC1, BARD1, TESK2, LPAR3, TMED8, BAG5, DEGS2, EMP1, MEOX1, DGKD, NXF3, DLG2, GIGYF2, CDHR2, ANKH, BMPER, NUP62, SYNE2, NEGR1, SMS, OGA, RD3L, CASP7, TMTC2, KCNK1, ANO2, TUSC1, NPM1, NFIB, DPPA4, CPNE8, PLCG1, CHODL, FCHO2, DAB1, TEX28, TBCE, ITCH, PEX16, FRAS1, RNF20, H2AC25, LRIG3, MAX, KCNJ2, TTC6, AIFM3, RBBP5, LRP6, SCN5A, GMDS, ULK4, PARD3B, ALX1, RRAGB, FGF8, P2RY4, FSCB, SRSF2, TBX15, HELB, MACC1, CCNE2, AHRR, IGFBP3, DSG1, TCEA1, TET2, EMX1, ATOH1, RGN, TRA2A, SPAG5, NPVF, SMYD1, CEP72, AREG, ALDOA, SOX3, AKIP1, MED26, BLCAP, AVEN, LRP1B, TM2D2, UPP1, ADAM9, ANO3, EPHB1, SYT8, SNX19, KLF4, CREG2, RTL1, ATL1, RRAGC, TEAD1, PCDH9, UBTD2, DSG4, LMCD1, ARL15, OGT, SYT1, IL36G, WDR72, BICD1, HMGB2, ABI3BP, OR2V2, ENPP7, MICU1, ASCC3, POF1B, PLLP, OR8S1, OR8A1, OR2H2, IFT74, DHX8, GRB14, MKNK1, TIMM23, ACSS3, GIPC2, OR4N2, ADAM7, PLEK, PRL, BSN, NFASC, CUL1, HIPK2, VCAM1, SMIM7, NWD2, VMA21, RERE, LEMD2, C1D, ATMIN, BRSK2, LATS2, SIAH1, SYPL1, NOL4, DKK2, RBBP4, DNPEP, SPON2, NMUR2, SOX4, MTMR1, SYT4, PTPRC, TOP2B, FOXD3, CSN2, GLIS3, MSRA, MPRIP, SERPINB2, PAX3, FDX1, MARK3, OTOP3, IDS, TMC5, SRBD1, EME1, NTPCR, DAAM1, DRP2, FLRT2, TAF5L, TRPM1, EFHD1, GRIA1, KCNF1, BICD2, ABCC5, ENOX1, STK3, FER, ZZZ3, SALL3, TAF2, CDKL3, GNAO1, ACACB, LMLN, NPAS4, GML, MUC16, OVGP1, NEK5, NIPAL1, MAEA, TDRD1, FRMD6, FNTB, ODAD4, VPS26C, COPE, ZBED4, CADM2, PFDN1, SPIN4, FYTTD1, DHX9, EGFL7, CEP68, CCNB1, GDPD2, NPHP4, CCNB3, PELI2, PALMD, CBR1, ZNF81, CUBN, BPTF, C4BPA, TFCP2, QRFPR, TOMM40, MYL1, NXF2, HYAL4, SLC30A6, KCNJ8, SPEG, GPC3, ANAPC11, BBS1, SIX6, CMIP, NCAM2, CRIM1, UBR1, NAIF1, GRM7, LRIT3, SPACA5, ERBB4, PROX1, COX5B, CD36, BCOR, EXOC4, GSTZ1, SPOPL, MANEA, DOCK2, OR2T8, MYO1C, DNAJC19, DCC, SMU1, PTPRT, SEC13, GHR, GALR1, COQ4, RGS8, WDR48, NEIL3, NID1, ATG2B, SAMD1, TRPC6, RYBP, GRHL1, ANK2, VOPP1, IL7, JADE2, HIF1A, THOC5, LACC1, OTUD1, PELI3, KLF5, THAP6, GLRX3, AMER1, BRAP, OSBP2, TOP3B, ATP9B, FTMT, BDNF, PRLR, KNSTRN, OR2T2, NFIL3, ZFP42, CENPF, ABCA3, GRID1, CDK2, VSX1, GATB, STMN2, CDK6, NOP56, VSTM5, SCN7A, SLC30A5, FSIP2, ERCC3, RAB9B, GSTT1, AHSG, DMRT2, LAGE3, RCN2, SARM1, MMRN1, PRDM1, RAE1, RAB10, KCNH1, GNAI1, UBE2B, CR2, NRK, POLR2A, PMP22, TBX5, SCNM1, DCLK2, FLI1, SNX12, XKRX, NPM3, NOMO1, PDE9A, SELENOI, EPHA5, MCCC2, NEFM, MLLT3, PRR32, TBX6, EDNRA, NPL, SVEP1, CALN1, DLK1, ASCL3, WFDC1, OLFM3, AGAP1, PDIA5, COG7, PPP2R1A, ADCY9, SUPT5H, KYNU, MYO5A, COA1, XYLT1, KDM1B, PLPPR2, NTAN1, FHIT, TFEC, CCNG1, PRR35, NXF1, NOB1, CDO1, ZC4H2, GBP1, CKAP2, FGF13, TAOK3, GIMD1, CFAP221, SPECC1, TMC6, PRRC1, KCNA4, MEIS2, MASP1, NGEF, PCDH7, TACR1, EDN1, FBLN2, TRPS1, PPP6R2, TSG101, RMI1, KITLG, VAV1, AGTR2, NDST3, VPS72, NOL10, CWC22, CD244, SCN1A, KLHL4, MLIP, RHOV, NCALD, SNED1, RYR3, BHMT, MAK, RUNX2, GTF2B, IPMK, SGIP1, REP15, IRX2, ESRRG, ARPC5, DEK, KIF14, RTCA, ACADL, SOX5, PRSS16, NENF, FEM1B, GAK, KIF4A, ZIC3, ASTN1, SNX16, NEDD4, PGAM2, CCL22, WLS, ACSL4, ETV4, ZPLD1, CHID1, CDK7, TPT1, PHTF2, CFDP1, PTK2B, SBF1, KDM7A, CMPK2, CENPE, FMNL2, HAUS8, ALCAM, GPSM2, UAP1, C21orf91, TOMM20, CISD3, SPIN3, TOP1, RELN, TENT2, L1CAM, KIF27, NHSL2, NREP, CILP, CNTN3, FGF16, NOP14, IMPA1, RASA1, OR7D4, ARL8A, WNK3, SRP68, ADGRL4, MDGA1, ESRRB, HHAT, LZTR1, UBE2T, XCL1, IL12B, DACT1, MDFIC, HID1, BET1L, CCDC59, HDX, ADD1, FBXO40, PCSK5, CENPN, PIGC, SSU72, TRPC3, EHD1, IMPG2, AJAP1, PRPS1, H1-7, SMC1A, BMP2K, CYTH3, FOXO4, GRM8, NONO, KCTD8, SPIN2A, ZACN, ZXDB, XPO4, GATA1, MYZAP, CDKL2, FANCL, RCN1, P3H3, DPH3, MED28, LPP, CLNK, ACSF2, NTMT2, BRD9, SAGE1, SMAD6, SNX18, PAMR1, TYW1, WWP2, GCNT1, GPR61, OR5V1, SMAD4, CDK14, MED27, MSRB2, USH1G, COP1, RGS12, VPREB1, AWAT1, TPPP, RBM10, HECW2, RGS6, EMB, FMO4, BPI, ZMAT1, GRM4, TDRD9, PIAS2, CD47, INTU, TIMM22, IL16, TRHDE, GEM, HCN1, CLCC1, GPC4, EXOC5, RAB1A, ABCB4, NAF1, NLRP6, PAX8, UACA, FOCAD, HAX1, SLX4, ENO4, DFFB, TEAD2, CNTN5, LDHB, ACSL6, HINT1, RUNX1T1, CSPG4, RGS2, CTBP1, CDCA5, SLC71A1, TRMT1L, FBN3, CLIC5, COX5A, GAREM1, VASH2, NLRC5, GRM5, UVRAG, CERS6, CHST2, EEF1A1, MED12, OR1E2, ZMYM2, DOC2A, DYM, EXD1, IRF4, NKAPL, ABR, FBXW7, HMMR, NPAS2, MYO1E, DLX2, RWDD1, PDZD8, TENM2, MCTP1, RALYL, SPEF2, SMOC2, FGF12, PRDM7, SMC2, FANCC, HSPA9, OR7G3, WNT7A, ASB12, NCF2, NLK, SESN3, CEP63, THSD4, OR6F1, GUCY2F, ERCC8, STAG1, ADCK1, OR2A2, FHDC1, ERVW-1, CHTOP, CDC26, G3BP2, YKT6, FCRL3, PLPPR1, TRPC5, SDF2, NUAK1, BBX, SSX4, ATP5MG, LHX9, CXCL8, WNT3, KCNH8, KNOP1, RSU1, ZMYM5, MYLK, TIGD2, DNAAF4, HDAC7, XTBD1, QDPR, CDC27, FAXC, PRG4, PTAR1, TRMT61A, KCNS2, PLCL2, ALDH18A1, GRM3, N4BP1, P4HB, DET1, AMOT, HERC3, VGLL3, ITPR1, AADAT, AKT3, MCPH1, RARG, IP6K2, PTPRR, EDIL3, ST14, MTCL1, FOXN3, RSPH9, WNT9B, MAPK8IP1, UTS2B, TXNL1, MYADM, LRRC9, CDC5L, IFNE, TMTC3, HMGB3, ENPP2, DLG3, CD1A, RBMS3, PROM1, ARV1, VSIG4, DCAF5, FZD7, SERPINA10, CHST6, RASGRP3, FLOT2, ATP6V1F, ADAM12, AP2A2, MSS51, ZNF14, EXOC7, BMPR2, BTRC, SATB2, CBX3, LDOC1, PALLD, TP73, TYRP1, MEN1, AASS, SNX13, LGR6, MMAB, CHIC2, ACER3, DRC1, BORA, DPP3, KSR2, TIAL1, CTH, TMPRSS15, DDX3X, PTPRK, AOAH, MLH1, OR2B3, CR1, HK1, TSN, BCL6, RPE, UBL4A, VPS54, SYT16, GRIK2, CCT6A, RPN1, AVPR2, EGLN1, GPRIN3, PPP1R2, SLC51B, PDPR, PEX5L, IRX4, CCNB2, NEK4, MAP2, DACH1, THEM4, ARL4A, E2F7, CPSF2, CSMD1, SLC44A5, OR4X2, LAG3, RFK, H2AB1, COL4A5, IRF8, GRIA3, TIAM1, CLINT1, TACR3, OTOP2, LRCH2, NRG3, KCNB2, LGR5, LIMA1, ALG12, PMPCB, TRIP10, DPP10, RPGR, TTLL6, BTK, HEPH, FLNA, DIPK2B, FSHR, MFNG, PCGF2, CD59, TBX3, SIX2, PDIA4, PHF10, CBLN1, GRIA2, KCNH5, NEFL, WDFY3, PHF6, CENPA, SGPP2, HGD, JADE1, DVL3, TIMM13, SLC25A2, GLIS2, WDR4, ROBO2, YDJC, RXRA, TRUB2, OR4B1, PGAP1, LEP, DAZL, LTBP1, OTC, TAF7, PSCA, FBXW12, IQCK, ERC2, NUDT3, PRR15, LRCH3, RAD50, RTN1, LIPH, RPRD2, SENP1, TAF1, KDM5C, PCSK1, NXNL2, LYG2, WDR89, LMX1A, RITA1, LYZL6, VAMP4, GAS1, DGKK, KIAA1217, TCF15, APOBEC3H, ITGB3BP, PIAS1, FURIN, TRABD2B, RPP25, TBL1X, EPHA7, PEX2, GDE1, AMN1, OR5H1, PHF14, CD5L, TXK, CTLA4, SWI5, STPG2, CBS, NEK8, CNGA1, WDR82, SKOR1, GREM1, GRN, ASTN2, DIP2B, MBL2, CYLC2, PABPC5, DHRS7, CENPI, ERAL1, NOC4L, DPH6, TNIP3, ICE1, TMOD3, LPAR1, FRMD3, CDC42BPG, POLK, RAN, TMCC3, ARAF, SYT2, LYG1, PPM1A, QKI, HDGF, CCER1, MAST4, THOC2, CENPC, SMYD2, GDF6, KLHL1, IGFBP2, KRABD2, PAM16, CARD9, CD1D, RPRML, LYRM4, LRFN5, MED7, HUWE1, JAM3, PDE4B, TRPM8, CBLN2, PEBP1, HDAC6, CDK20, TBX20, ELL2, NLRP3, NR3C1, NRP2, BSCL2, CDV3, PWP1, CDC42BPB, PLCL1, MBNL3, AP3B2, ESPL1, TMOD4, DSCAM, KLC1, TAF13, WRN, ABCB7, EGR3, CD58, AFAP1, SDK2, OTX2, RFX8, NWD1, OCRL, AP1B1, DDX18, MTBP, INTS8, LEPR, ATP23, KLF12, DCTN1, SNX2, YPEL3, KCNJ3, MRS2, GRTP1, TKTL1, ADGRL3, VWA2, SLC24A2, CDC42EP1, GCM2, APEH, SREK1, COBL, FMN2, MEPE, DDX51, SPIN1, SLIT2, CHRD, TEN1, MED14, PRC1, ADAM2, FMR1, GPSM1, NRIP3, OPTN, REEP3, DDX59, BARX2, GNAL, SYVN1, FABP1, GALR2, IGFBP5, OR5K4, DNLZ, ARF4, VAMP7, ITM2A, ATF7, TES, RTP1, FAM3A, ASXL3, ST3GAL5, SGPP1, CBX5, PUDP, VRK2, CWC25, GRID2, CXXC1, TMTC1, FCRL5, MAGI1, HACE1, SYN1, EVA1C, LMX1B, TENT4A, GRIA4, GOSR2, FSD1L, MTM1, KCNK2, XKR6, CNTN2, AP3B1, SPDYA, AFF3, HYI, EZH2, HPRT1, DMD, EBF2, NUP35, CENPL, ETAA1, RASA2, PLPPR4, PDK4, IKZF2, ALG13, ZFP92, MOB2, HTRA4, TEX11, NSUN2, PEX3, PPIA, ADGRL1, AFF2, FIG4, INSL6, GPX7, MPP7, PGM5, XRCC2, IFT88, LYST, NQO1, PTER, LRBA, PLPPR5, RPA1, ADCY5, MYOCD, DNAI1, DEDD, EXOC2, IER5L, TAF7L, SUPT6H, SNN, MYH11, BBS7, IGBP1, MPHOSPH9, DNAI3, GRIN1, TTBK2, CPEB1, NR5A2, POC5, IKBKG, SIM1, NIPAL2, GNAT3, TCF4, TACR2, CALCR, GNPTAB, PLA1A, ARL1, PRDM9, TRMT1, RFC3, TRNT1, CSMD3, BMP2, TMC8, ATG12, FBXL4, MGA, OR5M8, EPS15, G6PD, DHFR, KY, PTTG1, HAO1, KIF2B, PDE3A, IL1R1, ARNT2, TLR1, GORAB, NOVA1, UCK2, DEUP1, APBA1, LMNB2, FOXO6, FZD2, FBXO8, FBXO3, CD55, PDCD6, ACAP2, PPP4R4, NEK7, ISX, NOX1, STK31, CAND1, RXRG, PTH2R, TAF6L, NATD1, LARGE1, CDK15, CNTN4, GPR6, NOP58, KCNC2, FREM1, PDGFC, OSMR, WDR27, CNN2, PDE2A, RBM17, RTP4, HMGB1, DESI2, MAGI2, DPYD, PATJ, TRIQK, FOXR2, NEO1, FGGY, HMX1, EEA1, CASP8, CENPX, GPN1, JAZF1, KAT2B, NPY4R, RAB3IL1, ZFPL1, RAP1GDS1, CHIA, SZT2, GPRASP1, MKRN3, PRDX6, VLDLR, POLR3K, APC, IPO11, ESX1, ELF1, AUTS2, ARMC3, CHD6, TOMM7, WDR25, GLRA2, HAND2, GLI3, RGS7BP, RNF8, SNX10, NIPBL, HUNK, UHMK1, SUCO, DSCC1, TTC13, LSAMP, SLC46A1, DCXR, DSEL, ENC1, WAC, ADGRV1, BIN1, EXT2, IPO8, BCAR1, SFXN5, MAP10, COX7C, IRS4, APLNR, VPS51, AHR, VDR, IGLL5, P3H2, CAVIN4, SENP2, TNMD, IFT20, PRDX2, DGKG
Column: 12864_2025_11541_MOESM1_ESM.xlsx-Supplementary_Table_S24-Unnamed_4

Genes (2325): NTM, CDK2, PDE4C, POMP, FRAT2, EXOC4, PARG, VAPB, GRIK2, CHP1, ESRRB, NR4A2, KCNE4, CBLN2, PAK1, VIPR2, MTF2, WDR62, ACOT9, CPNE8, DOLK, PRPS1, GRM3, MAGI1, SACS, MTCL2, ACSL3, CD244, CBX3, NTPCR, CLCC1, PBX4, TENT2, ALG9, NEDD1, JAM3, DET1, PTAR1, TEAD2, AXIN1, DPPA4, SGCZ, AMOT, KCTD9, GGT1, BAD, SASH1, NTAQ1, PRDM9, GRIK4, BEND7, PRR15, WDR72, ASB13, DHX8, TGFB2, ABHD3, CRYL1, NETO1, PRMT1, PLCZ1, DDHD1, HDGF, TSR2, BARD1, GRM8, SFXN5, ENPP5, EFR3A, LSM8, MYH11, PLAC1, BRD9, PISD, FUT8, ADNP, HNF1A, TREH, VEPH1, SCN4A, ALG13, NFYB, LCTL, ANO5, XPO1, ADGRL4, GBP4, CLMN, MYL10, FKBP2, CORIN, PTTG1, RIMS3, UBE2C, KCND2, CPSF4, GUCY2D, LARP7, ATP6V1F, TSLP, CTH, FRAT1, THADA, MAST4, PRDM7, ACACB, INHBA, SENP1, GGN, TRAK1, WWC1, GNAL, DOCK1, TOX3, ST6GAL2, TDRKH, MAPK1, CYTH3, CFC1, FSIP2, SGCG, OR5M9, XKR7, GPT, BBX, PAM16, BPNT2, CASD1, LRFN5, CEP68, NFKB1, SMOX, COBL, OR6C4, UBL3, MBTD1, H2AB1, HUNK, KIF1B, DLG1, FADS2, PINX1, CUX2, OR2H2, FRMD5, TENM4, PDE6A, ARV1, CORO7, SMTN, VAV1, MYPN, PGAP1, PLCL1, BICC1, ACRBP, PURA, HLF, WDR70, BAG4, PPP1R13L, PRCC, MEDAG, OTOP3, LAGE3, STRA8, ETV1, MOB2, TEAD1, SLC30A10, SMG7, SULT6B1, RPN1, ALCAM, MREG, TEF, BUD31, ERCC2, PDE7A, ROR1, ISM1, GRHPR, EFHD1, PPIA, UFC1, GATA3, FOXD3, ECM2, PMPCB, SYT6, NUP35, ALS2, TFEC, BIRC2, EXOC2, FLCN, SYBU, BET1L, CCN2, LEUTX, ASTN2, OR4X2, TBCA, ABI3BP, SPHK2, RAD17, SPSB4, FANCL, CHD7, DDX1, DGAT2, GRIK1, LRIG3, SYT12, GDNF, HMGB3, MAMSTR, ANO3, SOX6, NXNL2, ARMC8, CNGB1, SIAH1, SERPINE1, SMOC1, POC5, KCTD8, SGPP1, WDR91, CCDC59, PROB1, LEP, NDST3, SPIDR, CD8A, LZTS2, SYNE3, GNL3L, NRBF2, TSN, SYTL4, CRPPA, ACYP2, JADE1, NCALD, NEK7, CSN3, CSMD3, TMCC3, TTC12, SCRIB, FBLN5, ZNF592, IGFBP2, COX14, TBX20, TEX36, ABCB4, ADAD1, RGS5, RBBP5, NPVF, TP53RK, PTS, MYLK4, RIN2, CCDC7, RXFP2, APLF, DLK1, HERC4, ZIC4, ATE1, EIF3F, NMRK1, CTBP1, NUP58, SRSF2, ASB6, KIT, TRHDE, BORA, NFYC, RBM17, GLI2, CALN1, DEK, TSNAX, HAUS7, LYPD3, NEIL2, PTCD1, NWD1, HPDL, HECW2, ID4, RERG, RNF14, RGS4, TRAT1, MYO5B, NOVA1, ACTC1, PPM1L, SLIT2, EMB, AVEN, KCNJ3, TULP2, CNGA3, CNOT2, DOCK4, ADCK2, MAP4, FBXL8, DACT1, BRAF, BDNF, GATD3, WDR87, VCAM1, PRSS16, NEFL, KCTD1, GNPTAB, LIPH, CLCN5, ST3GAL5, POLR3C, MAST3, BMP2K, RUNX1, RAB31, XYLT1, ANXA1, IFI30, NVL, PHF7, KIF2A, DYNAP, HUWE1, WDR89, SYT13, MITF, FGFR1, FEZ1, PPM1A, ITIH5, WRN, CUL1, LDHA, RBM46, STK31, CDHR2, SHOX2, FSD1L, CSPG4, CPT1C, RP2, PDYN, NDST4, SPIN4, GORAB, OXR1, EFHC2, TCP11, THOC1, BEND2, HINFP, BNIP2, CCL4, TAF5L, IL15, EME1, MAP7, FBXL4, CMPK2, EPHA1, REEP3, AADAT, HDHD2, TMOD3, PEX3, CFAP221, RITA1, PDGFD, PARD3B, GAREM1, MARK3, ORC5, ABCA3, CRBN, STK10, TACC3, VRK2, KCNG3, SLC44A1, HEY1, STOX2, DDX18, ENPP7, NMUR2, HDAC4, KCNH5, FZD7, FAM3A, TACR3, USH1G, FGF13, GPR27, ADCY1, PSMD7, ASB12, ANK2, CDR2L, VPREB1, PTPRR, GAMT, ARMC1, GRM1, FLNA, RAN, BEND3, LATS2, GRIA1, KCTD3, CD59, UTS2B, SIK3, ADD1, HELB, EXD1, SULT2B1, NANP, NDP, RHOD, GIPC2, RAP1GDS1, RBM5, LEPR, SATB1, RAD50, PRPF19, MPRIP, IRAK4, P2RY1, TXLNB, SYT16, LMO3, FOCAD, NRP2, PRDX1, HNF1B, MTMR6, MROH5, PTF1A, HCN4, WDR3, PLPPR5, PLK2, PROK2, ATG10, CCDC8, ACOX2, PJA1, RIBC1, ATF1, BCAT1, EMC3, ALMS1, TPH2, LRCH2, VWA3B, KRT81, ABCA6, FHL1, SNTG1, NUDT6, RPGR, NECTIN3, GRB10, OGFR, MBD3, PDE1C, DAAM1, PID1, FLI1, CCNG1, HES2, TTLL5, MANEA, ACAP2, GLRB, TSKU, MEGF6, VGLL1, IRX1, ASIC2, RAP2A, GUCY2F, UBAP1, DEDD, CXCR5, CNST, KCNH6, GPRIN3, MFF, POLI, GBA3, CEP63, SLC30A5, NDRG2, SFXN3, PLVAP, SELENOV, FGF9, LENG9, CLIC5, PRDM1, MYT1, ITIH4, NOS1AP, MLLT10, GRM7, KNSTRN, TCTN2, DHDH, WDR77, TMC6, ERAL1, NSF, TSG101, ACSL5, CNGA1, FBXO3, EBF3, XYLT2, IFNL4, RYR2, NEK6, PRDX6, PCIF1, KLHL4, HNMT, ABCB7, TTC13, H2AC25, SELENOM, MAP10, NAV3, GDF3, CCT6A, CADM1, SRRD, PAQR3, COX5A, CDO1, CADM3, CHFR, BAX, PENK, NHSL1, CENPA, NPM1, ZFP82, CD93, KCNT1, PBDC1, PATZ1, CYCS, CSMD2, MTM1, CDC27, GFPT2, IPO8, MECOM, FAAH, GHR, MACF1, GMFG, PACRG, BMP4, SCFD2, CADM2, LPP, AGTR2, JADE3, CSF3R, SGPP2, GHRHR, AUTS2, BAAT, VSTM5, JPT1, ARL8B, KIAA1217, BLNK, CDK14, PVR, FANCA, SGCD, GYS2, PDK4, EHBP1, PIGK, MEIS1, TFAM, MED1, TNIK, ANO8, CARD9, ZEB1, APLNR, PPM1B, NACC2, DOCK5, LPAR3, CAPS2, DCTN1, ZPLD1, ADAT2, ROBO1, FLOT1, TOR1A, CNTN2, PHF10, TGFB1, TMTC1, CSMD1, ZBBX, SPIN1, GDF6, GPC5, PFDN4, NET1, NUCB1, CCNH, EPHB1, FTMT, XRN1, LAG3, RSU1, ANK1, TMC5, WDR44, LYZL1, UTP15, PLAC8, TNIP3, BCAS4, TUFT1, GPC4, GIPC1, WDR17, BCL2, NEK11, FOXI3, EOMES, STAB1, VGF, DOK2, AGL, CNFN, MSX1, KTN1, DEGS2, HMMR, SPMIP6, AP1B1, NIPAL2, IRF4, TGM3, RTL9, APBA2, VDR, UBE2T, PGM1, NINL, ARFGEF2, SMYD4, TTYH1, MUC5B, XKRX, MTRR, OLA1, DOC2B, TCF4, LARP4, ISX, MCCC2, GFRA2, XPNPEP1, FOXQ1, YAF2, FREM1, GRIK3, SKOR1, NKAPL, EGFL6, RBBP6, HSF4, CD5L, LMX1B, DCUN1D5, NFE2, SCML1, GALR1, CREG1, KCNU1, TIFAB, TOP3B, CREB5, SIRPA, IKZF2, RPA1, ELF4, SREK1, KIF15, IRS1, ISCA1, ESRRG, COX15, ITLN1, COIL, IL17F, URM1, SNRPD2, GAS7, SYCE1, IFNE, KDM7A, COL4A3, MSRA, XCL1, DNA2, ASB5, WDR33, SRSF1, PSMC3IP, DISP1, TRIQK, PLS1, ITM2A, RNF8, AKT3, PERP, CRADD, GNAT1, MADD, NCF2, ATRX, BMP8A, CDC26, NXF3, TMPRSS15, TFB2M, DOK5, CNBP, NAA15, CRHR1, ENC1, DMRT2, IFT80, SPEF2, PPID, TOMM20, GATA6, CDKN3, GPR61, ANAPC13, DGKH, FRYL, MYOM2, ERBB4, TUSC1, CLCN3, LMO2, ATF7IP2, LRRC7, GALK2, WIPF3, DRC11, ABCB5, CWC25, COA1, NCK2, FBXO15, PCDH7, BMP6, SP4, LRP1B, ALX1, OPRM1, EID3, RBMS3, TSPY1, SKOR2, TBL1X, NOBOX, PLPPR1, GRIA2, RAB2A, VEZF1, SKA3, NOL12, EGFL7, RWDD3, CLINT1, SP3, MYOCD, RCAN2, CERS6, RALYL, LDLRAD3, GRIP1, CPEB1, NXT2, STX18, TM2D2, ARL5C, SSBP4, DYSF, IL6R, SNTB1, OR9I1, MMAB, IPO5, FLOT2, IP6K2, PHB1, TRPC3, MEIS2, ZYX, TEFM, NEDD8, EIF2A, PYGO1, PCSK5, TTC14, SLC49A4, KCNC2, SOX5, ENOX1, VTI1B, CHIC1, ADCY5, CENPC, SIAH2, NR3C2, CCZ1, MAPK8IP1, EFNB2, HELZ, DTNB, AIMP1, ACOT7, PFDN1, TPT1, NTRK2, IL12B, ZFYVE19, OTOG, VMA21, ARMC3, NRSN1, EBF1, LARP6, GATB, PLTP, PRL, UTP3, TRIM21, NEO1, FOXI1, ACE, CXXC1, DNAI3, PRRT3, ASXL1, TDRD5, PABPC5, TRIM2, STK33, LHX2, DCN, ATAD5, ITIH3, PROX1, MYH8, PTBP2, FANCC, DMXL1, FOXN3, GPR63, BMF, SCN7A, BARX2, KLHL1, SUPT6H, FSHR, TCF21, PTPRG, SLC10A2, SMAD6, TPM3, SLC24A2, CEBPD, EGLN1, DAAM2, ZW10, ABCA9, MED25, CXCR4, SPG7, BCAM, FABP4, REEP1, ZBTB5, LZTS1, HSPB8, DUS4L, NELL1, ABCG1, FLRT2, SPIC, JAZF1, MCCC1, KLF8, TEX15, AHI1, OR9Q2, RHOQ, ASXL3, TEX9, WEE2, BBS7, WLS, COX6C, RECQL5, RDH14, ZMAT1, GPC6, MDGA1, CSTF2, NFIB, STK24, MBD5, OTOGL, RAB23, DNAI1, CLIP2, LTBP4, SHH, LHX9, DHX38, NUP85, PIN4, OR7D4, EXTL2, PATL1, KIF19, STAM2, COL4A5, PPIL2, KLF15, TMTC2, TASP1, IFT46, PARP8, SOX9, SMAD4, DAZL, PIBF1, E2F8, PWP1, NOS1, PITX2, SHC3, WASF1, BAP1, PARP9, TTC34, HTR5A, HCN1, BSN, APOA4, RFFL, KAT6A, CNTN5, FRY, AFF1, NPR3, LNX1, UBAP2, ATP5MG, HIPK2, NPTX1, NPFFR2, CTLA4, SOCS2, GSDMC, NOTUM, QDPR, WDR1, CEP83, SUPT16H, CBLN1, TRADD, BICD2, ANLN, PEBP4, FSTL4, ATP9B, NSMCE4A, MTHFS, OLFM3, HEPH, TAS2R16, LIN7C, HLTF, OTC, RRN3, AHR, UBR1, HBP1, FGF8, SIX6, HTT, SETD4, ABCG8, NXF2, CATIP, MEGF8, CHD6, LDB2, TMC1, CPLX1, TIMM21, KDM3A, SENP7, MYCL, SHB, PREX1, PKN3, IFT56, CHST1, CLSTN2, AGTR1, DCLK2, LMO1, NUMBL, GPM6A, CYLC1, DACH2, CRTAM, FBN1, HEMK2, IL6, NUF2, PLD6, FIG4, TAF3, SERPINB2, TIPRL, DCDC1, SNX10, BCL3, DMBT1, CPSF6, SS18, GPBP1, TLE1, SPTA1, HINT2, GLRA1, KLC1, FBXW4, CRTAP, MAG, GIPR, UBE3B, PSMF1, MGA, NIPBL, SLBP, TM2D1, FCRL6, DPH3, QRFPR, AKIP1, GDAP2, ITCH, KCNK1, ZFHX3, APBA1, PPP2R1A, FER, MTCL1, SYT14, USH2A, TGIF2, DIPK2B, FRK, CNGA2, MYG1, FOXC1, PUDP, CHODL, GRIA3, HMGB2, DNAAF4, CDCA7, ONECUT1, PHF8, MN1, FHL2, AP2A2, ARL15, PEG3, RAB4A, LMF1, ISG20, TLE4, KDM4B, TRRAP, DDX3X, HIF3A, EVA1C, LGI2, HADHB, OTX2, ARNT, RBBP4, SRPX, CHD5, C1QL2, HDAC5, FHL5, MCU, BAMBI, FNBP1, NATD1, GSTZ1, KRTCAP3, HMOX1, HAO1, RHOT1, AFG1L, PDGFC, TERB1, SYPL1, LMO4, HPRT1, C2CD5, QTMAN, UVRAG, DDX43, VPS54, EVL, TUT7, KLF4, IL16, UBE3C, PAX1, TBCK, RBPJ, DPH6, NOMO1, TRAF4, RAB28, TSTD1, SCNM1, AP2A1, ASMT, NENF, GRB14, TCAF1, NMD3, RGS7, MYOZ2, KCNG2, NCK1, RRAGB, AEBP2, VWF, BIN2, GLI3, DISC1, TRIT1, CD79B, AFF3, WWP2, AGR2, NHSL2, ULK4, SCN4B, OTOP2, PIK3R2, NR4A3, ACOXL, FBXO4, SCLT1, ZXDB, CDCA2, PRG4, GCNT1, FBXO5, TENM2, CDK8, PRRG4, GDE1, KCNH8, RORA, NFKBIZ, MCPH1, HERC3, MYH15, FRAS1, TSKS, SALL3, FANCF, PRR35, RAB44, TEX11, KLF12, NPAS2, MYO7B, MTURN, NKPD1, PLCB3, TTLL8, MKLN1, BTF3, TTLL9, SLC24A5, TAF5, EBP, THSD4, NRBP1, PAX6, TTC27, PRRX1, DLG5, MDGA2, PRR32, IRAG2, EIF3H, SKA1, CREB1, HTRA4, JPH1, SPIN2A, DRC5, MCUR1, BBS12, MMP27, SLIT1, ATF6B, CHPT1, ATP9A, RASA1, BARX1, OTOF, SMAD2, SOX14, ANKH, FGF12, CELF4, PORCN, NRG4, OR2M2, SNX8, MICU3, MYH10, LPAR2, TWSG1, GULP1, PDK1, GLIS3, ENHO, LRFN2, SCYL3, LYRM4, ACSL4, MCTP1, PMP22, PTCD2, CCDC88C, GGTA1, WNT3, INTS8, NGRN, MLIP, SLC1A4, G3BP2, MED26, NTMT2, TTLL7, HOMEZ, FGF16, ATG4C, RAI14, AMZ2, MUTYH, RAB14, MAGI2, EMD, DEUP1, ERCC4, ERAP1, SOX8, GMNC, TMX3, DSEL, TACO1, ADGRV1, YPEL1, HGD, CUBN, PDE1A, LENG8, ATG12, SALL1, SALL2, FHDC1, ING1, ITPKC, RECK, AP1S1, PAX3, NEFM, OIT3, SIK1, HSCB, FUT2, ISY1, GRID2, EDN2, SIAH3, HSPA9, IL2, GPSM1, FOXO1, RIC8B, FRRS1, KRABD3, MYT1L, WHRN, TRPA1, PAG1, WDFY3, ZWINT, EZH2, DRD1, STAG2, RTKN2, RWDD4, CDC42EP4, ANO2, PEX7, LRIG2, POLR1G, SYT1, TBX3, MUC16, SMYD2, PLCL2, TBCB, SIX2, LY9, CD1D, RNASEL, CNOT6, C21orf91, TAMM41, OTUD1, NUAK1, RXRG, TRPC7, SET, STPG2, TBCD, PBX1, CHD1, PAMR1, LPIN3, FSTL1, ARAP2, AMER1, DTX3L, PEAK1, SPI1, ADAM9, PSMG4, PIM1, TLR4, NXT1, PARVB, CENPF, STAT4, PCGF3, GRK5, OCRL, PATJ, SYN3, PROS1, ING2, ARL4A, SUMO2, MROH7, MAFA, DGKK, TRPC5, DMXL2, CNTFR, LARGE1, BCOR, SALL4, SMYD3, BDH2, CNN2, SUSD2, RBM20, RHOJ, KCNJ8, OAZ3, CNTN3, GMIP, HPS1, PDE4D, LAX1, RASA2, DBP, SNX19, TTC8, BLK, UQCR11, ADGRL3, PTPRQ, BANK1, SUPT5H, TBX18, NXPE2, GGT5, CCR10, PHF14, ERCC1, ITPR1, SYNJ1, ETAA1, FBLN2, MMP3, TMCO1, STT3B, EVA1A, UNC5A, DGKB, IGFBP3, ATAD2, HCCS, OLIG3, TKTL1, HSD17B10, FDX1, CD63, STMN2, SIM1, ECI2, PIM2, SAP18, GIGYF2, VEGFC, RBX1, NOP56, PPP1R12B, IL4R, AP3B1, PSMD8, SOX11, TCF15, USH1C, UBL4A, AGAP1, POSTN, AHCTF1, KCMF1, LYPD8, MED27, TXNRD1, ASAP1, ERVW-1, UGT8, NGEF, ESR1, ZNF81, TACC1, LMLN, PHF6, ARSB, PMS2, AQP4, OR2B3, RELN, GPC3, SPG21, GMDS, C1D, FOXO4, BCL6, IMPA1, KCNT2, THSD1, ACAA1, MAPDA, OR6C2, KCNQ4, SRSF3, CBLB, PIR, PTMS, PTPRK, RFK, ITPRID2, ENPP1, TDRD3, SMPD1, PRDX4, ESPN, BRDT, NWD2, PXDC1, HNRNPM, INSC, PRND, PCBP3, ENSA, CYLD, ROCK2, NOVA2, DPP6, RUNX2, ITPKB, FAM3C, DNPEP, COX7C, LBH, PRRT4, LRRN1, PTPRM, NUDC, ZFX, BFSP1, EMX1, FBN3, WEE1, RNF20, OR5B2, SMC2, ZC4H2, EPHA5, DTNA, PUS7L, RNF6, CDK15, ELL, ZMAT4, KIF5C, RAB15, FSTL5, GPHN, SSU72, UBN2, ETNK1, LUZP2, BECN2, LIPI, UNC5D, TEX28, ZDBF2, DHX37, RBM28, GRTP1, SNX29, NPTX2, ARF4, MSRB2, NOX1, HNRNPK, FANCB, PDIA5, FOXJ1, TRIB1, PALMD, PAX5, MYNN, FEZF1, MBD2, MELK, HMCN1, GEM, HPS4, DYM, UBE3A, PELI1, SYNE2, GPRASP1, DPF1, KSR2, RGS7BP, TTYH2, NHEJ1, PEX13, PPP1R13B, STOM, LSAMP, BSCL2, KRT8, RALY, LRP2, TRPC6, SLC25A37, SMIM7, COPS8, PIGC, ICE1, OR2A2, WWC2, WSCD1, MRC1, LCMT2, FSCB, EYA2, MBNL2, SCRT2, NCOA2, ATP6AP2, TAGAP, EPHA4, NFASC, NEK8, EEA1, CDIP1, ALX4, PDCD11, DOCK9, KCND1, SUMO1, AICDA, ASAP2, MAPT, N4BP1, GDF1, SAMD3, PARP1, GSPT2, DMD, NFIC, SLC31A2, DOCK2, NEK4, CD2BP2, CBX1, FZD5, CD83, APOC3, XPO4, FBXW7, PALLD, SLC24A4, CLCA1, IRS4, POLR1F, GALC, MEPE, NAA50, MAP2, GHSR, BTBD9, TRNT1, STK35, NRK, LACC1, MTMR1, PEX2, WDR82, ST6GAL1, OTOL1, RALA, TGM6, N4BP3, RAB10, FREM3, EEF1A1, PPP5C, MYOC, GCNT3, RXRA, OTP, DYNC2I1, PRLHR, INTU, RFXAP, KY, ZFP91, TENM3, NXPH2, NEIL3, MEX3D, UBE2U, PLAUR, NPAP1, TNIP2, EHF, PNKP, NCAM2, LPAR5, KCND3, CPNE5, HIF1A, NSD2, BMPER, ATL1, IZUMO1R, RFX1, CDC5L, NPAS4, MEX3C, SPON2, CBLC, HAMP, RPTOR, SNED1, TIAM2, SV2C, SSX4, PTK2B, PELI2, LAS1L, RYK, FOXP1, DLL3, MANBA, ICAM1, AIPL1, PLET1, ADPGK, POLR2D, CD8B, VGLL3, ITK, SSBP2, PCDH9, TAB1, ICAM3, POLR3E, AEN, SRBD1, ZMYM1, PDX1, PDLIM5, RADIL, GRID1, BTG3, QPCT, KYNU, SMS, FOXE3, MFSD8, HAUS2, TYRP1, KIF23, GNAO1, INTS12, HINT1, PLPPR4, SF3B1, DCTD, CDC73, SLMAP, GNE, SNX5, ABCA5, PDP2, GRB2, TDRD9, TXNL1, E2F7, IQCH, CCNA1, KCNA4, WWC3, PDE5A, EMP2, LTV1, EYA4, CTIF, NMBR, RAB32, KMT2A, SLC24A3, CCNT2, HDX, PPP4R1, RAB3IL1, EDNRA, DLG3, SOX3, RAB34, NLGN1, PDK3, TEN1, STIM2, LMX1A, TTC36, LRFN1, CHTOP, ACSL6, DCC, ELP4, DAB2, MED12, ARL4D, TIMM50, FRG1, ACSF2, GPX2, UPF1, MGMT, TNXB, ESX1, ZEB2, XIRP2, PDE6B, SVEP1, ST3GAL3, BMP2, STUM, TNNT3, SPIN3, STS, LRRC9, PKHD1, GDF15, KCNJ2, KCNA7, WWTR1, FMN1, PKD2, IQUB, WDR48, XPO7, APC, ARX, STC1, MASP2, MAPKAP1, G6PD, MYLIP, HHLA2, SMC1A, EPHA7, NR5A2, GNAQ, KCNJ6, PTOV1, CTBP2, ZFPM2, XRCC2, MUSK, PIRT, HDAC3, RFTN1, PTPRC, TULP1, HMOX2, CCDC9, CWC27, EVI5L, OBSCN, GYS1, UBR5, XKR4, CYYR1, APEH, ALDH5A1, PDRG1, SPECC1, RBM34, HLX, TYK2, IL5RA, ESPL1, CCR7, DSCAM, SYTL5, CD82, CXCR3, MNX1, BAG5, ROBO2, MROH9, TCEA1, CBX5, SGK1, DHFR, ADAP2, TDRD1, FZR1, PPM1F, ZFP42, CLIP1, MARK1, AMD1, KCNG1, ROR2, RORB, RGMA, ABCD3, CDK10, EIF3G, KCNK9, MAGI3, SCD5, CXCL8, SNX13, NUBPL, EBF2, FOXD2, FN1, BEND4, COX18, CLVS1, QKI, KIF2B, GPM6B, TBX15, TMOD2, UST, GAS1, CMYA5, KCNQ5, DRD2, KRR1, CDX2, HPSE2, NRM, KCNK2, TRPS1, DPM1, ASB9, SEC13, ZNRF3, TBXAS1, DACH1, PDZD7, SCG2, DPP10, TYW1, SELENOT, MEMO1, GFM1, CENPI, RNF44, STX8, P2RY2, BIN1, HDAC7, GPR37, FOXG1, SNX12, TBATA, NRIP3, ANHX, USF2, FMR1, ASB1, ZNF3, GNAI3, OXGR1, NEK10, MBNL3, DLG2, VAX1, MTUS2, PCLO, CCNB1, RSPO4, REG3G, ISOC1, RGS12, RAP2B, ABCC12, CHIC2, SPMIP9, SPAG9, TLCD1, MSX2, LMCD1, FMN2, GPAT3, GRIN1, RIMS1, BCO2, ZMYM3, TRPM8, CD36, SNN, EFNB1, NPY1R, FBLL1, VPS72, TTC7B, PLA1A, PDE4B, TOR1B, SKAP2, KLF5, OPCML, NOP58, GET1, AIG1, CRIM1, CAP2, TTC29, TEAD3, PEPD, CPSF2, TAF7L, FKBPL, OGA, NTF4, CDC7, ASCC3, NYAP2, KLF7, MTBP, HID1, IFT57, SKP1, GDPD4, APOO, NRG1, IL17B, ZZEF1, SORBS3, FBLN7, BDP1, CAVIN4, CHID1, HSPB3, H2AX, WNK3, MAX, WDR47, BCL9L, FMNL2, ADGB, CNTF, SCFD1, NTAN1, RNPC3, POLR3G, MPP7, AP3B2, COTL1, MARCO, RTCA, SPP2, PRC1, ZNRF2, SLC61A1, LBR, ZIC3, PRTG, RRAD, NRG3, RBM44, CLOCK, SATL1, IL21, PEX5L, ASPH, MDFIC, IGBP1, RWDD1, LDOC1, GATA1, PSMD2, MACC1, B9D2, KCNS2, FHIT, TTC23, KIF6, KCNV1, SIX1, NHS, MAS1, RIF1, CHST2, ATOX1, ABL1, EDIL3, NOL4, TLE3, PCSK1, KCNF1, LPAR1, TRMT61A, CCNJL, RGS2, OTX1, SYNPR, FOXP2, CCL20, CPN2, OLFM1, TMED8, RHOU, EDN1, RERGL, DESI2, VEGFD, KDM4C, NPY4R, PKN2, GRIP2, CLCN2, ELP3, EDA, TBX5, EDAR, MYO10, DAB1, FGF2, NXPH1, PSD3, FKBP5, CDCP1, PFDN5, CAAP1, NCAM1, GRPR, STK3, CHERP, GSX2, PPM1G, ACMSD, BICD1, TPPP2, RGN, AOAH, VWC2, TMOD4, CCER1, LALBA, TMC2, CRP, NRIP1, HDAC6, SAMD5, GRM5, ELMO2, NSG2, CDC42BPA, LIMA1, KCNRG, CD40LG, SATB2, RB1, SMAGP, RP1L1, SPMIP8, MEST, SOX4, ORC4, HEBP2, LAMB3, LIX1L, NUDT3, CLNK, VPS11, DMTF1, GSTCD, MAT2B, CDR2, RPAP3, ARL4C, ISL2, SNRPA, TECRL, FOXR2, LBX1, RIOK2, ASH1L, CD1A, MLF2, KCNN2, EMP1, FGF10, AAGAB, VGLL4, NFIA, VAPA, RLF, APOBEC3H, GLRX3, THOC2, PIAS2, MDC1, SNX16, PARD6B, PIGN, NPAS3, BTG2, NPR2, ASPM, TWF1, CELF2, NAA11, QPCTL, RXYLT1, CNBD2, EREG, SPACA5, WSB1, CDC42EP3, IL17A, GRIA4, SOX13, PCSK2, VSIG4, NISCH, BMPR2, PUS10, LEKR1, HDAC8, MEF2C, DCX, APBB1, LCA5L, P3H2, TTC33, LRCH3, CYLC2, COX5B, ADAM7, SETD5, MBNL1, ZFP30, EFEMP1, MYL4, INTS10, DACT3, SOBP, EPHA3, HYOU1, FNTB, POLR3K, TET2, RBM19, CEP78, SOX1, PCID2, NAF1, OR2T2, TMX4, XKR6, DGKI, LDHB, BRWD3, LGR6, SHE, MCTP2, PTPRT, PHEX, WNT9A, GLIS2, EFNA5, MFGE8, VTA1, DPYD, SPDYA, DELE1, FOXN4, ARSH, CRYM, DNLZ, NPL, OR2T6, CSF2, CDK6, FAT3, MPZL3, NEGR1, JADE2, CHD4, RGS13, ADRB1, DRP2, AFF2, BOC, IRX4, BACH1, TCL1A, GNAI1, RGS1, NCOR2, NPSR1, ZFAT, LCORL, EZH1, FAXC, PASD1, ELMO1, OR8A1, RUNX1T1, CHEK2, SULF2, RASEF, NPM3, SPOPL, FOXA2, CRY2, WDR41
Column: 12864_2025_11541_MOESM1_ESM.xlsx-Supplementary_Table_S26-Unnamed_4

Paper: PMC11987376 (part 7 of 8)
